Paper: PMC8392509
Source: Rummagene, which extracts columns of genes from supplementary tables. Genes are given as human symbols even where the study used another organism, and not in the table's order.

Column: biomedicines-09-00978.nxml--Target
Caption: ITs tested in preclinical studies are reported in **Table 2**  Immunotoxins tested for sarcoma therapyCSPG4EGFRmurine mAb (clone 528)gp72B7H380 kDa sarcoma associated antigenCD133TEM1Endoglin
Genes (5): CSPG4, EGFR, CD276, CD248, PROM1
